Paper: PMC11060081
Source: Rummagene, which extracts columns of genes from supplementary tables. Genes are given as human symbols even where the study used another organism, and not in the table's order.

Column: JCMM-28-e18339-s001.csv--HGNC_symbol; JCMM-28-e18339-s001.csv--Gene_symbol; JCMM-28-e18339-s001.csv--HGNC_ID
Genes (366): FLVCR1, FLVCR2, MTCH1, MTCH2, RHAG, RHBG, RHCG, SLC10A1, SLC10A2, SLC10A3, SLC10A4, SLC10A7, SLC11A1, SLC11A2, SLC12A1, SLC12A2, SLC12A4, SLC12A5, SLC12A6, SLC12A7, SLC12A8, SLC12A9, SLC13A1, SLC13A2, SLC13A3, SLC13A4, SLC13A5, SLC14A1, SLC14A2, SLC15A1, SLC15A2, SLC15A3, SLC15A4, SLC16A1, SLC16A10, SLC16A11, SLC16A14, SLC16A2, SLC16A3, SLC16A4, SLC16A5, SLC16A6, SLC16A7, SLC16A8, SLC16A9, SLC17A1, SLC17A2, SLC17A3, SLC17A4, SLC17A5, SLC17A6, SLC17A7, SLC17A8, SLC17A9, SLC18A1, SLC18A2, SLC18A3, SLC18B1, SLC19A1, SLC19A2, SLC19A3, SLC1A1, SLC1A2, SLC1A3, SLC1A4, SLC1A5, SLC1A6, SLC1A7, SLC20A1, SLC20A2, SLC22A1, SLC22A11, SLC22A12, SLC22A13, SLC22A14, SLC22A15, SLC22A16, SLC22A17, SLC22A2, SLC22A23, SLC22A24, SLC22A25, SLC22A3, SLC22A31, SLC22A4, SLC22A5, SLC22A6, SLC22A7, SLC22A8, SLC22A9, SLC23A1, SLC23A2, SLC23A3, SLC24A1, SLC24A2, SLC24A3, SLC24A4, SLC25A1, SLC25A10, SLC25A11, SLC25A12, SLC25A13, SLC25A14, SLC25A15, SLC25A16, SLC25A17, SLC25A18, SLC25A19, SLC25A2, SLC25A20, SLC25A21, SLC25A22, SLC25A23, SLC25A24, SLC25A25, SLC25A26, SLC25A27, SLC25A28, SLC25A29, SLC25A3, SLC25A30, SLC25A31, SLC25A32, SLC25A33, SLC25A34, SLC25A35, SLC25A36, SLC25A37, SLC25A38, SLC25A39, SLC25A4, SLC25A40, SLC25A41, SLC25A42, SLC25A43, SLC25A44, SLC25A45, SLC25A46, SLC25A47, SLC25A48, SLC25A5, SLC25A51, SLC25A53, SLC25A6, SLC26A1, SLC26A11, SLC26A2, SLC26A3, SLC26A4, SLC26A6, SLC26A7, SLC26A8, SLC26A9, SLC27A1, SLC27A2, SLC27A3, SLC27A4, SLC27A5, SLC27A6, SLC28A1, SLC28A2, SLC28A3, SLC29A1, SLC29A2, SLC29A3, SLC29A4, SLC2A1, SLC2A10, SLC2A11, SLC2A12, SLC2A13, SLC2A2, SLC2A3, SLC2A4, SLC2A5, SLC2A6, SLC2A8, SLC2A9, SLC30A1, SLC30A10, SLC30A2, SLC30A3, SLC30A4, SLC30A5, SLC30A6, SLC30A7, SLC30A8, SLC30A9, SLC31A1, SLC31A2, SLC32A1, SLC33A1, SLC34A1, SLC34A2, SLC34A3, SLC35A1, SLC35A2, SLC35A3, SLC35A4, SLC35A5, SLC35B1, SLC35B2, SLC35B3, SLC35B4, SLC35C1, SLC35D1, SLC35D2, SLC35D3, SLC35E1, SLC35E3, SLC35E4, SLC35F1, SLC35F2, SLC35F3, SLC35F4, SLC35F5, SLC35G1, SLC35G2, SLC35G3, SLC35H1, SLC36A1, SLC36A4, SLC37A1, SLC37A2, SLC37A3, SLC37A4, SLC38A1, SLC38A10, SLC38A11, SLC38A2, SLC38A3, SLC38A4, SLC38A5, SLC38A6, SLC38A7, SLC38A9, SLC39A1, SLC39A10, SLC39A11, SLC39A12, SLC39A13, SLC39A14, SLC39A2, SLC39A3, SLC39A4, SLC39A5, SLC39A6, SLC39A7, SLC39A8, SLC39A9, SLC3A1, SLC3A2, SLC40A1, SLC41A1, SLC41A2, SLC41A3, SLC43A1, SLC43A2, SLC43A3, SLC44A1, SLC44A2, SLC44A3, SLC44A4, SLC44A5, SLC45A1, SLC45A2, SLC45A3, SLC45A4, SLC46A1, SLC46A2, SLC46A3, SLC47A1, SLC47A2, SLC48A1, SLC49A3, SLC49A4, SLC4A1, SLC4A10, SLC4A11, SLC4A2, SLC4A3, SLC4A4, SLC4A5, SLC4A7, SLC4A8, SLC4A9, SLC50A1, SLC51A, SLC51B, SLC52A1, SLC52A2, SLC52A3, SLC5A1, SLC5A10, SLC5A11, SLC5A12, SLC5A2, SLC5A3, SLC5A4, SLC5A5, SLC5A6, SLC5A7, SLC5A8, SLC5A9, SLC67A1, SLC6A1, SLC6A11, SLC6A12, SLC6A13, SLC6A14, SLC6A15, SLC6A16, SLC6A17, SLC6A18, SLC6A19, SLC6A2, SLC6A20, SLC6A3, SLC6A4, SLC6A5, SLC6A6, SLC6A7, SLC6A8, SLC6A9, SLC7A1, SLC7A10, SLC7A11, SLC7A13, SLC7A14, SLC7A2, SLC7A3, SLC7A4, SLC7A5, SLC7A6, SLC7A7, SLC7A8, SLC7A9, SLC8A1, SLC8A2, SLC8A3, SLC8B1, SLC9A1, SLC9A2, SLC9A3, SLC9A5, SLC9A6, SLC9A7, SLC9A8, SLC9A9, SLC9B1, SLC9B2, SLC9C2, SLCO1A2, SLCO1B1, SLCO1B3, SLCO1C1, SLCO2A1, SLCO2B1, SLCO3A1, SLCO4A1, SLCO4C1, SLCO5A1, SLCO6A1, UCP1, UCP2, UCP3

Column: JCMM-28-e18339-s001.csv--Protein_names
Genes (188): APC2, CDC27, CIC, FLVCR1, FLVCR2, GIT2, LAT2, MTCH1, MTCH2, ORC1, ORC2, RHAG, RHBG, RHCG, SCN2A, SCN3A, SLC10A1, SLC10A2, SLC10A4, SLC10A7, SLC11A1, SLC12A1, SLC12A2, SLC12A4, SLC12A5, SLC12A6, SLC12A7, SLC12A8, SLC13A1, SLC13A4, SLC15A1, SLC15A2, SLC15A3, SLC15A4, SLC16A11, SLC16A14, SLC16A2, SLC16A7, SLC16A9, SLC17A1, SLC17A2, SLC17A3, SLC17A5, SLC17A6, SLC17A7, SLC17A8, SLC17A9, SLC18A1, SLC18A2, SLC18A3, SLC19A2, SLC19A3, SLC1A6, SLC1A7, SLC20A2, SLC22A12, SLC22A13, SLC22A14, SLC22A15, SLC22A17, SLC22A25, SLC22A4, SLC22A5, SLC22A7, SLC22A8, SLC22A9, SLC23A1, SLC23A2, SLC23A3, SLC24A1, SLC24A2, SLC24A3, SLC24A4, SLC25A10, SLC25A11, SLC25A14, SLC25A16, SLC25A18, SLC25A19, SLC25A26, SLC25A27, SLC25A29, SLC25A3, SLC25A33, SLC25A36, SLC25A5, SLC25A51, SLC25A53, SLC25A6, SLC26A9, SLC27A1, SLC27A2, SLC27A3, SLC27A4, SLC27A5, SLC27A6, SLC28A1, SLC28A2, SLC28A3, SLC29A1, SLC29A2, SLC29A3, SLC29A4, SLC2A1, SLC2A11, SLC2A12, SLC2A13, SLC2A2, SLC2A3, SLC2A4, SLC2A5, SLC2A6, SLC31A2, SLC32A1, SLC35A2, SLC35B2, SLC35B3, SLC35B4, SLC35C1, SLC35D1, SLC35D2, SLC35D3, SLC35H1, SLC36A4, SLC38A1, SLC38A2, SLC38A3, SLC38A4, SLC38A5, SLC38A6, SLC38A7, SLC39A11, SLC39A9, SLC3A1, SLC43A2, SLC44A1, SLC44A2, SLC44A3, SLC44A4, SLC44A5, SLC46A1, SLC46A2, SLC48A1, SLC49A3, SLC49A4, SLC4A1, SLC4A11, SLC4A3, SLC4A7, SLC4A8, SLC5A1, SLC5A10, SLC5A12, SLC5A2, SLC5A3, SLC5A4, SLC5A5, SLC5A6, SLC5A7, SLC5A8, SLC5A9, SLC7A13, SLC7A3, SLC7A4, SLC7A7, SLC8A1, SLC8A2, SLC8A3, SLC8B1, SLC9A1, SLC9A2, SLC9A3, SLC9A5, SLC9A6, SLC9A7, SLC9A8, SLC9A9, SLC9B1, SLC9B2, SLCO1A2, SLCO1B1, SLCO1B3, SLCO1C1, SLCO2A1, SLCO2B1, UCP1, UCP2, UCP3

Column: JCMM-28-e18339-s001.csv--Ensembl_ID
Genes (365): FLVCR1, FLVCR2, MTCH1, MTCH2, RHAG, RHBG, RHCG, SLC10A1, SLC10A2, SLC10A3, SLC10A4, SLC10A7, SLC11A1, SLC11A2, SLC12A1, SLC12A2, SLC12A4, SLC12A5, SLC12A6, SLC12A7, SLC12A8, SLC12A9, SLC13A1, SLC13A2, SLC13A3, SLC13A4, SLC13A5, SLC14A1, SLC14A2, SLC15A1, SLC15A2, SLC15A3, SLC15A4, SLC16A1, SLC16A10, SLC16A11, SLC16A14, SLC16A2, SLC16A3, SLC16A4, SLC16A5, SLC16A6, SLC16A7, SLC16A8, SLC16A9, SLC17A1, SLC17A2, SLC17A3, SLC17A4, SLC17A5, SLC17A6, SLC17A7, SLC17A8, SLC17A9, SLC18A1, SLC18A2, SLC18A3, SLC18B1, SLC19A1, SLC19A2, SLC19A3, SLC1A1, SLC1A2, SLC1A3, SLC1A4, SLC1A5, SLC1A6, SLC1A7, SLC20A1, SLC20A2, SLC22A1, SLC22A11, SLC22A12, SLC22A13, SLC22A14, SLC22A15, SLC22A16, SLC22A17, SLC22A2, SLC22A23, SLC22A24, SLC22A25, SLC22A3, SLC22A31, SLC22A4, SLC22A5, SLC22A6, SLC22A7, SLC22A8, SLC22A9, SLC23A1, SLC23A2, SLC23A3, SLC24A1, SLC24A2, SLC24A3, SLC24A4, SLC25A1, SLC25A10, SLC25A11, SLC25A12, SLC25A13, SLC25A14, SLC25A15, SLC25A16, SLC25A17, SLC25A18, SLC25A19, SLC25A2, SLC25A20, SLC25A21, SLC25A22, SLC25A23, SLC25A24, SLC25A25, SLC25A26, SLC25A27, SLC25A28, SLC25A29, SLC25A3, SLC25A30, SLC25A31, SLC25A32, SLC25A33, SLC25A34, SLC25A35, SLC25A36, SLC25A37, SLC25A38, SLC25A39, SLC25A4, SLC25A40, SLC25A41, SLC25A42, SLC25A43, SLC25A44, SLC25A45, SLC25A46, SLC25A47, SLC25A48, SLC25A5, SLC25A51, SLC25A53, SLC25A6, SLC26A1, SLC26A11, SLC26A2, SLC26A3, SLC26A4, SLC26A6, SLC26A7, SLC26A8, SLC26A9, SLC27A1, SLC27A2, SLC27A3, SLC27A4, SLC27A5, SLC27A6, SLC28A1, SLC28A2, SLC28A3, SLC29A1, SLC29A2, SLC29A3, SLC29A4, SLC2A1, SLC2A10, SLC2A11, SLC2A12, SLC2A13, SLC2A2, SLC2A3, SLC2A4, SLC2A5, SLC2A6, SLC2A8, SLC2A9, SLC30A1, SLC30A10, SLC30A2, SLC30A3, SLC30A4, SLC30A5, SLC30A6, SLC30A7, SLC30A8, SLC30A9, SLC31A1, SLC31A2, SLC32A1, SLC33A1, SLC34A1, SLC34A2, SLC34A3, SLC35A1, SLC35A2, SLC35A3, SLC35A5, SLC35B1, SLC35B2, SLC35B3, SLC35B4, SLC35C1, SLC35D1, SLC35D2, SLC35D3, SLC35E1, SLC35E3, SLC35E4, SLC35F1, SLC35F2, SLC35F3, SLC35F4, SLC35F5, SLC35G1, SLC35G2, SLC35G3, SLC35H1, SLC36A1, SLC36A4, SLC37A1, SLC37A2, SLC37A3, SLC37A4, SLC38A1, SLC38A10, SLC38A11, SLC38A2, SLC38A3, SLC38A4, SLC38A5, SLC38A6, SLC38A7, SLC38A9, SLC39A1, SLC39A10, SLC39A11, SLC39A12, SLC39A13, SLC39A14, SLC39A2, SLC39A3, SLC39A4, SLC39A5, SLC39A6, SLC39A7, SLC39A8, SLC39A9, SLC3A1, SLC3A2, SLC40A1, SLC41A1, SLC41A2, SLC41A3, SLC43A1, SLC43A2, SLC43A3, SLC44A1, SLC44A2, SLC44A3, SLC44A4, SLC44A5, SLC45A1, SLC45A2, SLC45A3, SLC45A4, SLC46A1, SLC46A2, SLC46A3, SLC47A1, SLC47A2, SLC48A1, SLC49A3, SLC49A4, SLC4A1, SLC4A10, SLC4A11, SLC4A2, SLC4A3, SLC4A4, SLC4A5, SLC4A7, SLC4A8, SLC4A9, SLC50A1, SLC51A, SLC51B, SLC52A1, SLC52A2, SLC52A3, SLC5A1, SLC5A10, SLC5A11, SLC5A12, SLC5A2, SLC5A3, SLC5A4, SLC5A5, SLC5A6, SLC5A7, SLC5A8, SLC5A9, SLC67A1, SLC6A1, SLC6A11, SLC6A12, SLC6A13, SLC6A14, SLC6A15, SLC6A16, SLC6A17, SLC6A18, SLC6A19, SLC6A2, SLC6A20, SLC6A3, SLC6A4, SLC6A5, SLC6A6, SLC6A7, SLC6A8, SLC6A9, SLC7A1, SLC7A10, SLC7A11, SLC7A13, SLC7A14, SLC7A2, SLC7A3, SLC7A4, SLC7A5, SLC7A6, SLC7A7, SLC7A8, SLC7A9, SLC8A1, SLC8A2, SLC8A3, SLC8B1, SLC9A1, SLC9A2, SLC9A3, SLC9A5, SLC9A6, SLC9A7, SLC9A8, SLC9A9, SLC9B1, SLC9B2, SLC9C2, SLCO1A2, SLCO1B1, SLCO1B3, SLCO1C1, SLCO2A1, SLCO2B1, SLCO3A1, SLCO4A1, SLCO4C1, SLCO5A1, SLCO6A1, UCP1, UCP2, UCP3
